Paper: PMC7572651
Source: Rummagene, which extracts columns of genes from supplementary tables. Genes are given as human symbols even where the study used another organism, and not in the table's order.

Column: v1.xml-Table_2-Gene_name
Genes (5): ENDOG, MGME1, POLG, TFAM, TWNK
